Paper: PMC11505342
Gene lists read by software from the paper's tables and supplementary files (Rummagene). Names were converted to human gene symbols, whatever the organism studied; row order is not kept.

Column: biology-13-00787.nxml-Table_1-Sample
Genes (7): DCBLD1, ITGA9, GFRA2, ADAMTS16, CUBN, PLCB4, RORB
